Paper: PMC12781863
Gene lists read by software from the paper's tables and supplementary files (Rummagene). Names were converted to human gene symbols, whatever the organism studied; row order is not kept.

Column: HUMU-2026-9635551-s001.xlsx-Table_S4-Supplementary_Table_4_List_of_genes_available_for_transcriptome_sequencing_TPM_1_and_analysis_in_9_systems_for_PBMCs_and_PHACs
Genes (550): ABCC9 ACAN ACP4 ACP5 ACTA1 ACTB ACTG2 ACVR1 ADAMTSL2 AGA AGPS AGRN ALG12 ALG14 ALG2 ALG3 ALG9 ALPL ALS2 ALX3 ALX4 AMBN AMELX AMER1 ANG ANKH ANKRD11 ANO3 ANO5 ANTXR2 ARHGAP31 ARSB ARSL ASAH1 ASXL1 ASXL2 ATP2A1 ATP6V0A2 ATP7A B3GALNT2 B3GALT6 B3GAT3 B4GALT7 B4GAT1 B9D1 BAG3 BHLHA9 BICD2 BIN1 BMP1 BMP2 BMPER BMPR1B BPNT2 BSCL2 C1QBP C2CD3 CA2 CANT1 CAPN3 CASQ1 CASR CAV3 CC2D2A CCDC78 CCDC8 CCN6 CDC45 CDH3 CDKN1C CDT1 CEP120 CEP290 CFAP410 CFL2 CHAT CHCHD10 CHD7 CHKB CHMP2B CHRNA1 CHRNB1 CHRND CHRNE CHRNG CHST14 CHST3 CHSY1 CILK1 CIZ1 CLCN1 CLCN5 CLCN7 CNNM4 COL10A1 COL11A1 COL11A2 COL12A1 COL17A1 COL1A1 COL1A2 COL2A1 COL6A1 COL6A2 COL6A3 COL9A1 COL9A2 COL9A3 COLEC11 COLQ COMP CREBBP CRPPA CRTAP CRYAB CSPP1 CTSA CTSC CTSK CUL7 CYP27B1 DAG1 DDR2 DES DHCR24 DHODH DIS3L2 DLL3 DLL4 DLX3 DLX5 DMD DMP1 DNAJB2 DNAJB6 DNM2 DNMT3A DOCK6 DOK7 DPAGT1 DPM1 DVL1 DVL3 DYM DYNC1H1 DYNC2H1 DYNC2I1 DYNC2I2 DYNC2LI1 DYNLT2B DYSF EBP ECEL1 EED EFNB1 EFTUD2 EIF2AK3 EMD ENAM ENPP1 EOGT ERBB3 ERF ESCO2 EVC EVC2 EXT1 EXT2 EXTL3 EZH2 FA2H FAM111A FAM111B FAM20A FAM20C FBN1 FBN2 FERMT3 FGF10 FGF16 FGF23 FGFR1 FGFR2 FGFR3 FHL1 FIG4 FKBP10 FKRP FKTN FLNA FLNB FLNC FOXE1 FUCA1 FUS GALNS GALNT3 GARS1 GDF5 GDF6 GFPT1 GHR GJA1 GLB1 GLE1 GLI3 GMPPB GNAL GNAS GNE GNPAT GNPTAB GNPTG GNS GORAB GPC6 GPR68 GPX4 GSC GUSB GZF1 HDAC4 HDAC8 HES7 HGSNAT HNRNPA1 HNRNPA2B1 HNRNPDL HOXA13 HOXD13 HPCA HPGD HSPG2 HYLS1 IDH1 IDS IDUA IFITM5 IFT122 IFT140 IFT172 IFT43 IFT52 IFT80 IFT81 IGHMBP2 IHH IL11RA IL1RN INPPL1 ISCU ITGA7 ITGB6 KAT6A KBTBD13 KCTD17 KIAA0586 KIF21A KIF22 KIF7 KLHL41 KLK4 KMT2D KRAS LAMA2 LAMA3 LAMB3 LARGE1 LBR LDB3 LEMD3 LIFR LIMS2 LMBR1 LMNA LMOD3 LMX1B LONP1 LPIN2 LRP4 LRP5 LTBP3 MAFB MAN2B1 MAP3K7 MATN3 MATR3 MEGF10 MEGF8 MEOX1 MESP2 MGP MICU1 MKS1 MMP13 MMP2 MMP20 MNX1 MPDU1 MSTN MSX2 MTM1 MUSK MYBPC1 MYCN MYF6 MYH2 MYH3 MYH7 MYH8 MYOT MYPN NAGLU NANS NEB NEK1 NEU1 NF1 NFIX NIN NIPBL NKX3-2 NLRP3 NOG NOTCH1 NOTCH2 NPR2 NSD1 NSDHL OBSL1 ODAPH OFD1 OPTN ORAI1 ORC1 ORC4 ORC6 OSTM1 P3H1 P4HB PABPN1 PAPSS2 PCNT PCYT1A PDE3A PDE4D PEX1 PEX5 PEX6 PEX7 PFN1 PGM3 PHEX PHGDH PHOX2A PIGT PIGV PIK3R1 PIP5K1C PITX1 PLEC PLEKHG5 PLOD2 PLS3 PNKD POC1A POGLUT1 POLG POLR1A POLR1C POLR1D POMGNT1 POMGNT2 POMK POMT1 POMT2 POP1 POPDC1 POR PPIB PREPL PRKAR1A PRKRA PRMT7 PRRT2 PSAT1 PSPH PTDSS1 PTH1R PTHLH PTPN11 PUF60 PUS1 PYCR1 RAB23 RAPSN RASGRP2 RAX2 RBCK1 RBPJ RECQL4 RFT1 ROGDI ROR2 RPGRIP1L RUNX2 RXYLT1 RYR1 SACK1H SALL1 SALL4 SBDS SCARF2 SCN4A SEC24D SELENON SERPINF1 SERPINH1 SETD2 SETX SF3B4 SFRP4 SGCA SGCB SGCD SGCE SGCG SGSH SH3BP2 SH3PXD2B SHOX SIGMAR1 SKI SLC13A5 SLC17A5 SLC24A4 SLC26A2 SLC29A3 SLC2A1 SLC34A3 SLC35D1 SLC39A13 SLC5A7 SLCO2A1 SMAD3 SMAD4 SMAD6 SMARCAL1 SMC1A SMC3 SMO SMOC1 SNAP25 SNRPB SNX10 SOD1 SOST SOX9 SP7 SPARC SPART SPEG SPINT2 STAC3 STAT3 STIM1 SUMF1 SYNE1 SYNE2 SYT2 TALDO1 TAPT1 TARDBP TBX15 TBX3 TBX4 TBX5 TBX6 TBXAS1 TCAP TCF12 TCIRG1 TCOF1 TCTN2 TCTN3 TENT5A TERT TGFB1 TGFB2 TGFBR1 TGFBR2 THAP1 THPO TIA1 TLK2 TMCO1 TMEM165 TMEM216 TMEM231 TMEM38B TMEM43 TMEM67 TNFRSF11A TNFRSF11B TNFSF11 TNNI2 TNNT1 TNNT3 TNPO3 TOR1A TP63 TPM2 TPM3 TRAPPC11 TRAPPC2 TREM2 TRIM32 TRIP11 TRIP4 TRPS1 TRPV4 TTC21B TTN TTR TUBB3 TUBB4A TWIST1 TWIST2 TXNL4A TYROBP UBA1 UBQLN2 USP9X VAPB VCP VMA21 WDR19 WDR35 WDR72 WNT1 WNT10B WNT5A WNT7A XRCC4 XYLT1 XYLT2 YY1 ZEB2 ZIC1 ZMPSTE24

Column: HUMU-2026-9635551-s001.xlsx-Table_S4-Unnamed_1
Genes (358): AARS2 AASS ABCA1 ABCA3 ABCB6 ABCC2 ABCG5 ABCG8 ABHD5 ACACA ACAD8 ACAD9 ACADM ACADS ACADSB ACADVL AFP AGL AGPAT2 AIFM1 ALAD ALAS2 ALDH4A1 ALDH6A1 ALDOA ALG1 ALG11 ALG12 ALG13 ALG2 ALG3 ALG6 ALG8 ALG9 ALPL AMPD1 AMPD3 ANGPTL3 ANOS1 AP2S1 APOA1 APOA5 APOB APOC2 APOC3 ARG1 ARSB ASL ASS1 ATP13A2 ATP5F1A AUH B4GALT1 BCHE BCKDHA BCKDHB BCS1L BSCL2 CA12 CA5A CARS2 CASR CAT CAV1 CAV3 CAVIN1 CETP CHD7 CHIT1 CIDEC CLCN5 CLN3 CLN5 CLN6 CLN8 CLPB COA5 COA6 COG1 COG4 COG5 COG6 COG7 COX15 CP CPOX CPS1 CPT1A CPT2 CSF2RB CTNS CTSA CTSD CTSF CYP19A1 CYP24A1 CYP27B1 CYP2R1 D2HGDH DBH DBT DDOST DECR1 DHCR7 DLAT DLD DMGDH DMP1 DNAJC19 DNAJC5 DOLK DPAGT1 DPM1 DPM2 DPM3 DUSP6 EARS2 ECHS1 ELAC2 ENO3 ENPP1 FAH FARS2 FBP1 FECH FGF17 FGF23 FGF8 FGFR1 FLRT3 FMO3 FSHB FTL G6PC1 G6PD GAA GALNS GAMT GBE1 GCH1 GFM1 GK GLB1 GLUL GM2A GNA11 GNMT GNPTAB GNPTG GNRH1 GNRHR GNS GPD1 GPHN GPIHBP1 GRN GTPBP3 GUSB GYG1 GYS1 GYS2 H6PD HADH HADHA HADHB HAL HAMP HBG2 HEXA HEXB HFE HGD HGSNAT HIBCH HJV HMBS HMGCL HMGCS2 HPRT1 HSD11B1 HSD17B3 HSD3B2 HYAL1 IDH2 IDS IDUA IGFALS IL17RD ITGA2 ITPA KHK KISS1 KISS1R KYNU L2HGDH LAMP2 LCAT LDHA LDHB LDLRAP1 LEP LEPR LIAS LIPA LIPC LIPT1 LMF1 LMNA LYRM4 MAGT1 MAN2B1 MARS2 MAT1A MCCC1 MCCC2 MCOLN1 MFSD8 MGAT2 MOCS1 MOCS2 MOGS MPC1 MPDU1 MPI MRPL3 MRPL44 MRPS16 MRPS22 MTFMT MTO1 MTRFR MVK NAGLU NAGS NARS2 NEU1 NGLY1 NPC1 NPC2 NSMF OAT OCRL OPA3 OTC OXCT1 PANK2 PCBD1 PCK1 PCSK9 PDHA1 PDHB PDHX PDP1 PEPD PEX7 PFKM PGAM2 PGM1 PHEX PHKA1 PHKA2 PHKB PHKG2 PHYH PHYKPL PKLR PLG PLIN1 PMM2 PNLIP PNPT1 POLR3A POR PPARG PPM1K PPOX PPT1 PRKAG2 PRODH PROK2 PROKR2 PSAP PTS PYGL PYGM QDPR RFT1 RMND1 RPIA SARDH SC5D SCO1 SCO2 SERAC1 SERPINA1 SERPINA7 SERPINC1 SFTPB SFTPC SFXN4 SGSH SI SLC16A1 SLC17A5 SLC1A1 SLC22A5 SLC25A1 SLC25A13 SLC25A15 SLC25A19 SLC25A26 SLC25A3 SLC30A2 SLC34A1 SLC34A3 SLC35A1 SLC35A2 SLC35C1 SLC37A4 SLC40A1 SLC46A1 SLC52A1 SLC6A19 SLC6A8 SMPD1 SPRY4 SRD5A2 SRD5A3 SSR4 STT3A STT3B SUCLA2 SUCLG1 TAC3 TACR3 TAFAZZIN TALDO1 TARS2 TCN2 TFR2 TMEM165 TPH2 TPI1 TPK1 TPP1 TRMT10C TSFM TUFM TUSC3 TXN2 UGT1A1 UMPS UROC1 UROD UROS VARS2 VDR WDR11

Column: HUMU-2026-9635551-s001.xlsx-Table_S4-Unnamed_2
Genes (284): ACD ACP5 ACTB ADA ADAM17 ADAR AICDA AIRE AK2 AP3B1 APOL1 ASAH1 ATM ATP6AP1 B2M BCL10 BLM BLNK BTK C1QA C1QB C1QC C1S C2 C3 C4A C4B C5 C6 C7 C8A C8B C9 CARD11 CARD14 CARD9 CASP10 CASP8 CCDC40 CCNO CD19 CD247 CD27 CD3D CD3E CD3G CD40 CD40LG CD59 CD79A CD79B CD81 CD8A CEBPE CFB CFD CFH CFHR1 CFHR3 CFHR5 CFI CFP CHD7 CIITA CLEC7A CLPB COLEC11 CORO1A CR1 CR2 CSF2RA CSF3R CTLA4 CTPS1 CTSC CXCR4 CYBA CYBB DCLRE1C DKC1 DNAAF1 DNAAF11 DNAAF19 DNAAF2 DNAAF3 DNAAF4 DNAH11 DNAH5 DNAI1 DNAI2 DNAL1 DNMT3B DOCK2 DOCK8 DRC2 DSG1 EGFR ELANE EPG5 FADD FAS FASLG FCGR3A FCN3 FERMT3 FLT4 FOXC2 FOXN1 FOXP3 G6PC3 G6PD GATA2 GFI1 HAX1 HYDIN ICOS IFIH1 IFNG IFNGR1 IFNGR2 IGLL1 IKBKB IKZF1 IL10RA IL10RB IL12B IL12RB1 IL17F IL17RA IL17RC IL1RN IL21 IL21R IL2RA IL2RG IL36RN IL6 IL7R IRAK4 IRF7 IRF8 ISG15 ITCH ITGB2 ITK JAGN1 JAK3 KRAS LAMTOR2 LCK LIG4 LPIN2 LRBA LRRC8A LYST MAGT1 MALT1 MASP1 MASP2 MCM4 MEFV MLPH MOGS MPO MS4A1 MVK MYD88 MYO5A NBN NCF1 NCF2 NCF4 NFKB1 NFKB2 NFKBIA NHEJ1 NHP2 NLRC4 NLRP12 NLRP3 NME8 NOD2 NOP10 NRAS ODAD1 ODAD2 OFD1 ORAI1 PARN PGM3 PIK3CD PIK3R1 PLCG2 PMM2 PMS2 PNP POLE PRF1 PRKCD PRKDC PSMB8 PSTPIP1 PTPRC RAB27A RAC2 RAG1 RAG2 RBCK1 RFX5 RFXANK RFXAP RNASEH2A RNASEH2B RNASEH2C RNF168 RORC RPGR RPSA RSPH1 RSPH4A RSPH9 RTEL1 SAMHD1 SBDS SEMA3E SERPING1 SH2D1A SH3BP2 SLC29A3 SLC35C1 SLC37A4 SLC46A1 SLC7A7 SMARCAL1 SP110 SPAG1 SPINK5 STAT1 STAT2 STAT3 STAT5B STIM1 STING1 STK4 STX11 STXBP2 TAFAZZIN TAP1 TAP2 TAPBP TBK1 TBX1 TCF3 TCN2 TERT THBD TINF2 TLR3 TMC6 TMC8 TNFAIP3 TNFRSF13B TNFRSF13C TNFRSF1A TNFRSF4 TRAF3IP2 TREX1 TRNT1 TTC7A TYK2 UNC119 UNC13D UNC93B1 UNG USB1 VPS13B VPS45 WAS WIPF1 WRAP53 XIAP ZAP70 ZBTB24 ZMYND10

Column: HUMU-2026-9635551-s001.xlsx-Table_S4-Unnamed_3
Genes (262): ABCC6 ABCG2 ABO ACKR1 ACTA2 ACTN1 ACVRL1 ADA2 ADRB1 AK1 ALAS2 ALB AMN ANK1 ANKRD26 ANO6 APOE APP AQP1 AQP3 ART4 ATRX B3GALNT1 BCAM BGN BMPR2 BRCA2 BRIP1 C4A CALR CCBE1 CCM2 CD151 CD209 CD36 CD44 CD55 CD59 CDAN1 CDIN1 CERS1 CISH COL4A1 CORIN CR1 CSF3R CST3 CTC1 CUBN CYB5A CYB5R3 CYCS DHFR DKC1 EGLN1 EIF2AK4 ELANE ELN ENG ENPP1 EPAS1 EPB41 EPB42 EPOR ERCC4 ERCC6L2 ETV6 F10 F11 F12 F13A1 F13B F2 F5 F7 F8 F9 FANCA FANCB FANCC FANCD2 FANCE FANCF FANCG FANCI FANCL FANCM FAT4 FGA FGB FGG FOXE3 FOXF1 FUT1 GATA1 GATA2 GATA6 GCLC GDF2 GFI1B GGCX GJC2 GLRX5 GP1BA GP1BB GP6 GP9 GPI GSS GUCY1A1 GYPC HABP2 HAMP HBA1 HBA2 HBB HFE HJV HK1 HMOX1 HOXA11 HP HRG HSPA9 IFNG IGFBP7 IL10 IL6 IL6R ITGA2B ITGB3 ITM2B JAK2 KCNMB1 KCNN4 KLF1 KLKB1 KNG1 KRIT1 LMAN1 LOX LRP6 MAD2L2 MCFD2 MECOM MED13L MEF2A MFAP5 MPL MTHFR MTTP MYH11 MYH6 MYH9 MYLK NBEAL2 NBN NHP2 NKX2-5 NKX2-6 NOP10 NR3C2 NT5C3A P2RX1 P2RY12 PALB2 PAX5 PDCD10 PDGFRB PIEZO1 PKLR PLA2G7 PLAU PPARG PRDM6 PRF1 PRKACG PRKG1 PROC PROS1 PROZ RAD51 RAD51C RARA RASA1 RASGRP2 RBM8A RHAG RNF213 RPL11 RPL15 RPL26 RPL27 RPL35A RPL5 RPS10 RPS17 RPS19 RPS24 RPS26 RPS27 RPS28 RPS29 RPS7 RUNX1 SBDS SEC23B SEMA7A SERPINC1 SERPIND1 SERPINE1 SERPINF2 SERPING1 SH2B3 SLC11A2 SLC19A2 SLC25A38 SLC2A10 SLC34A1 SLC40A1 SLC4A1 SLFN14 SLX4 SMAD3 SMAD4 SMAD6 SMIM1 SPTA1 SPTB SRC SRP72 STEAP3 STIM1 STOX1 TBX1 TBXA2R TEK TERT TF TFAP2B TFR2 TGFB2 TGFB3 TGFBR1 TGFBR2 THBD THPO TINF2 TIRAP TMPRSS6 TRNT1 TRPV4 TSR2 TUBB1 UBE2T UGT1A1 VEGFC VHL VKORC1 VWF WAS XRCC2

Column: HUMU-2026-9635551-s001.xlsx-Table_S4-Unnamed_4
Genes (604): ABCA4 ABCB6 ABCD1 ABHD12 ACBD5 ACO2 ACTB ACTG1 ADAM9 ADAMTS10 ADAMTS17 ADAMTS18 ADAMTSL4 ADGRV1 AGBL1 AGBL5 AGK AHI1 AIPL1 ALDH1A3 ALG3 ALMS1 AMACR ANTXR1 APOE ARHGEF18 ARL13B ARL2BP ARL3 ARL6 ARMS2 ARNT2 ARR3 ARSG ASB10 ASPH ATF6 ATOH7 ATP13A2 B9D1 B9D2 BBIP1 BBS1 BBS10 BBS12 BBS2 BBS4 BBS5 BBS7 BBS9 BCOR BCS1L BEST1 BFSP1 BFSP2 BMP4 C1QTNF5 C3 C9 CA4 CABP4 CACNA1F CACNA2D4 CAPN5 CASK CBS CC2D2A CCDC28B CCND1 CD96 CDH1 CDH23 CDH3 CDHR1 CEP104 CEP164 CEP250 CEP290 CEP41 CERKL CFAP410 CFAP418 CFH CFI CHD7 CHM CHMP1B CHMP4B CHN1 CHRDL1 CHST6 CIB2 CISD2 CKAP4 CLDN19 CLN3 CLN5 CLN6 CLN8 CLPB CLRN1 CNGA1 CNGA3 CNGB1 CNGB3 CNNM4 COA5 COA8 COL11A1 COL11A2 COL18A1 COL2A1 COL4A1 COL5A1 COL8A2 COL9A1 COL9A2 COL9A3 COX10 COX14 COX15 COX20 COX6B1 COX7B CPAMD8 CRB1 CRPPA CRX CRYAA CRYAB CRYBA1 CRYBA2 CRYBA4 CRYBB1 CRYBB2 CRYBB3 CRYGB CRYGC CRYGD CRYGS CSPP1 CST3 CTDP1 CTNNA1 CTNNB1 CTNND1 CTNS CTSA CTSD CTSF CWC27 CX3CR1 CYP1B1 CYP27A1 CYP4V2 DCDC1 DCN DGKG DGUOK DHDDS DHX38 DNA2 DNAJC5 DNM1L DOK7 DRAM2 DTHD1 EDN3 EDNRB EFEMP1 ELOVL4 ELP4 EMC1 EPHA2 ERCC1 ERCC2 ERCC3 ERCC5 ERCC6 EXOSC2 EYS FAM161A FASTKD2 FBLN5 FBN1 FBN2 FGF5 FKRP FKTN FLVCR1 FOXC1 FOXC2 FOXE3 FOXL2 FOXRED1 FRAS1 FREM1 FREM2 FRMD7 FSCN2 FTL FYCO1 FZD4 GALK1 GALT GCNT2 GDF3 GDF6 GFER GJA1 GJA3 GJA8 GJB2 GJB6 GLA GNAT1 GNAT2 GNB3 GNPTG GPR143 GPR179 GRHL2 GRIP1 GRK1 GRM6 GRN GSN GUCA1A GUCA1B GUCY2D HARS1 HCCS HCN1 HESX1 HGSNAT HK1 HMCN1 HMGB3 HMX1 HSF4 HTRA1 HYCC1 IARS2 IDH3B IFT140 IFT172 IFT27 IFT43 IFT54 IFT74 IFT81 IGFBP7 IGSF3 IMPDH1 IMPG1 IMPG2 INPP5E INVS IQCB1 ITM2B JAG1 JAM3 KAT6B KATNIP KCNJ10 KCNJ13 KCNV2 KERA KIAA0586 KIAA1549 KIDINS220 KIF11 KIF14 KIF7 KIZ KLHL7 KRT12 KRT3 LAMA1 LAMB2 LAMC3 LCA5 LCAT LEMD2 LHX2 LIM2 LMX1B LOXHD1 LOXL1 LRAT LRIT3 LRMDA LRP2 LRP5 LRPAP1 LSS LTBP2 LYST LZTFL1 MAB21L2 MAF MAFB MAK MAPKAPK3 MASP1 MC1R MCOLN1 MERTK MFRP MFSD8 MIP MITF MKKS MKS1 MMACHC MMP19 MPV17 MPZ MSMO1 MTTP MUSK MVK MYF5 MYO7A MYOC NAA10 NBAS NDP NDUFA1 NDUFA10 NDUFA11 NDUFA12 NDUFA2 NDUFA9 NDUFAF1 NDUFAF2 NDUFAF3 NDUFAF4 NDUFAF5 NDUFAF6 NDUFB3 NDUFB9 NDUFS1 NDUFS3 NDUFS4 NDUFS6 NDUFS7 NDUFS8 NDUFV1 NDUFV2 NEK2 NEU1 NEUROD1 NHS NLRP1 NLRP3 NMNAT1 NOD2 NOTCH2 NPHP1 NPHP3 NPHP4 NR2E3 NR2F1 NRL NTF4 NUBPL NYX OAT OCA2 OCRL OFD1 OPA1 OPA3 OPTN OR2W3 OTX2 OVOL2 P3H2 P4HA2 PANK2 PAX2 PAX3 PAX6 PCDH15 PCYT1A PDE6A PDE6B PDE6C PDE6D PDE6G PDE6H PDZD7 PET100 PEX1 PEX10 PEX11B PEX12 PEX13 PEX14 PEX16 PEX19 PEX2 PEX26 PEX3 PEX5 PEX6 PEX7 PGK1 PHYH PIEZO2 PIGL PIKFYVE PITPNM3 PITX2 PITX3 PLA2G5 PLG PLK4 PMM2 PNPLA6 POC1B POLG POLG2 POLR1C POLR1D POMGNT1 POMT1 POMT2 PPT1 PRCD PRDM5 PRIMPOL PROM1 PRPF3 PRPF31 PRPF4 PRPF6 PRPF8 PRPH2 PRPS1 PRSS56 PXDN RAB18 RAB28 RAB3GAP1 RAB3GAP2 RAPSN RARB RAX RAX2 RB1 RBP3 RBP4 RCBTB1 RD3 RDH11 RDH12 RDH5 REEP6 RGR RGS9 RGS9BP RHO RIMS1 RLBP1 RNASEH1 ROM1 RP1 RP1L1 RP2 RP9 RPE65 RPGR RPGRIP1 RPGRIP1L RRM2B RS1 RTN4IP1 SAG SALL2 SALL4 SCO2 SDCCAG8 SDHA SDHAF1 SDHD SEC23A SEMA4A SHH SIPA1L3 SIX3 SIX6 SLC16A12 SLC24A1 SLC24A5 SLC25A1 SLC25A4 SLC25A46 SLC33A1 SLC38A8 SLC39A5 SLC45A2 SLC4A11 SLC4A7 SLC7A14 SMAD4 SMCHD1 SMOC1 SNAI2 SNRNP200 SNX3 SOX10 SOX2 SOX3 SPATA7 SPECC1L SPP2 SRD5A3 STRA6 SURF1 TACO1 TACSTD2 TAT TCF4 TCOF1 TCTN1 TCTN2 TCTN3 TDRD7 TEAD1 TEK TENM3 TFAP2A TGFB1 TGFBI TIMM8A TIMP3 TINF2 TK2 TMEM107 TMEM126A TMEM138 TMEM216 TMEM231 TMEM237 TMEM67 TMEM98 TOPORS TPP1 TREX1 TRIM32 TRIM37 TRIM44 TRNT1 TRPM1 TSPAN12 TTC21B TTC8 TTLL5 TTPA TUB TUBA3D TUBB TUBB4B TUBGCP4 TUBGCP6 TULP1 TYR TYRP1 UBE3B UBIAD1 UCHL1 UNC119 UNC45B UQCC2 USH1C USH1G USH2A VAX1 VCAN VHL VIM VPS13B VSX1 VSX2 WDPCP WDR19 WDR36 WFS1 WHRN WRN WT1 XYLT2 YAP1 YME1L1 ZEB1 ZEB2 ZNF408 ZNF423 ZNF469 ZNF513 ZNF644 ZSWIM6

Column: HUMU-2026-9635551-s001.xlsx-Table_S4-Unnamed_5
Genes (153): ABCC11 ABCC8 ACE AIP AKT2 ALB ANOS1 APPL1 AR ARMC5 BLK BTK CAPN10 CASR CCR5 CDC73 CDKAL1 CDKN1B CEL CHD7 CTLA4 CYP11A1 CYP11B1 CYP11B2 CYP17A1 CYP19A1 CYP21A2 DICER1 DUOX2 DUOXA2 DUSP6 ENPP1 EPO ESR1 FEZF1 FGF10 FGF17 FGF8 FGFR1 FLRT3 FSHB GATA3 GCGR GCK GCM2 GH1 GHR GHRHR GHSR GLCCI1 GLUD1 GNAS GNRH1 GNRHR GPD2 GPR101 HADH HFE HMGA1 HNF1A HNF1B HNF4A HS6ST1 HSD11B2 IGF1 IGF1R IGF2BP2 IGFALS IGSF1 IL17RD IL1RN IL2RA INS INSR IRS1 IRS2 IYD KCNJ11 KCNJ5 KISS1 KISS1R KLF11 LHB LHX3 LHX4 LIPC MAPK8IP1 MC2R MEN1 MRAP MTNR1B NEUROD1 NKX2-5 NNT NR0B1 NR3C1 NR3C2 NSMF OTX2 PAX4 PAX8 PCSK1 PDE11A PDE8B PDX1 PLAGL1 POLR3A POMC PON1 POU1F1 PPARG PPP1R3A PRKAR1A PROK2 PROKR2 PROP1 PTH PTPN1 RET RETN SCNN1A SCNN1B SCNN1G SECISBP2 SEMA3A SERPINA6 SERPINA7 SLC16A1 SLC2A2 SLC30A8 SLC5A5 SOX3 SPRY4 STAR STX16 SUMO4 TAC3 TACR3 TBC1D4 TBCE TBX19 TCF7L2 TG THRA THRB TPO TSHB TSHR VEGFA WDR11 WFS1 ZFAT ZFP57

Column: HUMU-2026-9635551-s001.xlsx-Table_S4-Unnamed_6
Genes (148): ACD AIP ALK APC ATM AXIN2 BAP1 BARD1 BCL10 BLM BMPR1A BRCA1 BRCA2 BRIP1 BUB1 BUB1B CASP10 CASR CCND1 CDC7 CDC73 CDH1 CDK4 CDKN1B CDKN1C CDKN2A CEP57 CHEK2 CTNNA1 DDB1 DICER1 DKC1 ENG EPCAM ERCC2 ERCC3 ERCC4 ERCC5 EXT1 FANCA FANCB FANCC FANCD2 FANCE FANCF FANCG FANCI FANCL FANCM FGFR3 FH FLCN FOXE1 GALNT12 GCM2 GPC3 HABP2 HRAS IGF2 KCNQ1 KIT LIG4 MAD2L2 MAX MC1R MEN1 MET MINPP1 MITF MLH1 MLH3 MRE11 MSH2 MSH3 MSH6 MTM1 MUTYH NBN NF1 NF2 NHP2 NKX2-1 NOP10 NRAS NTHL1 PALB2 PARN PDGFRA PHOX2B PMS1 PMS2 POLD1 POLE POLH POLR1D POT1 POU6F2 PRF1 PRKAR1A PTCH1 PTCH2 PTEN RAD50 RAD51 RAD51C RAD51D RAD54B RAD54L RB1 RECQL4 REST RET RFWD3 RHBDF2 RTEL1 SDHA SDHAF1 SDHAF2 SDHB SDHC SDHD SLX4 SMAD4 SMARCA4 SMARCB1 SMARCE1 SRGAP1 STK11 SUFU TCOF1 TERT TGFBR2 TINF2 TMEM127 TP53 TRIP13 TRPV6 TSC1 TSC2 USB1 VHL WRAP53 WRN WT1 XPA XPC XRCC2 XRCC3

Column: HUMU-2026-9635551-s001.xlsx-Table_S4-Unnamed_7
Genes (286): AARS1 ACTA1 ADSL AGRN AIFM1 ALDH7A1 ALG13 ALG2 ALS2 ANO3 ANO5 AP4B1 AP4E1 AP4M1 AP4S1 AP5Z1 ARHGEF15 ARHGEF9 ARX ATL1 ATP1A2 ATP1A3 ATP6AP2 B3GALNT2 B4GALNT1 B4GAT1 BAG3 BIN1 BSCL2 C19orf12 CACNA1S CACNA2D2 CACNB4 CAPN3 CAV3 CCDC78 CCT5 CDKL5 CFL2 CHAT CHD2 CHKB CHRNA1 CHRNA2 CHRNA4 CHRNB1 CHRNB2 CHRND CHRNE CIZ1 CLCN4 CLN3 CLN5 CLN6 CLN8 CNTN1 CNTNAP2 COL6A1 COL6A2 COL6A3 COLQ CRPPA CRYAB CSTB CTSD CYP2U1 CYP7B1 DAG1 DDHD1 DDHD2 DEPDC5 DES DMD DNAJB6 DNAJC5 DNM2 DOK7 DPAGT1 DPM1 DPM2 DPM3 DRD2 DYNC1H1 DYSF EFHC1 EGR2 EMD EPM2A ERLIN2 FA2H FGD4 FHL1 FIG4 FKRP FKTN FLNC FOLR1 FOXG1 GAA GABRA1 GABRB3 GABRG2 GALC GAMT GARS1 GATM GBA2 GCH1 GDAP1 GFPT1 GJB1 GJC2 GMPPB GNAL GNAO1 GNB4 GNE GOSR2 GRIN1 GRIN2A GRIN2B HCN1 HNRNPU HSPB1 HSPB8 HSPD1 ITGA7 KANSL1 KBTBD13 KCNH2 KCNH5 KCNJ10 KCNQ2 KCNQ3 KCNT1 KCTD7 KDM5C KIF5A KLHL40 KLHL41 KPNA7 L1CAM LAMA2 LARGE1 LDB3 LGI1 LIAS LITAF LMNA LMOD3 LRSAM1 MATR3 MBD5 MECP2 MED25 MEF2C MFN2 MFSD8 MPZ MTM1 MTMR2 MTOR MTRFR MUSK MYF6 MYH7 MYOT NDRG1 NEB NEDD4L NEFL NHLRC1 NIPA1 NRXN1 PCDH19 PDK3 PIGA PLCB1 PLEC PLP1 PMP22 PNKD PNKP PNPLA2 PNPLA6 PNPO POLG POMGNT1 POMGNT2 POMK POMT1 POMT2 PPT1 PREPL PRICKLE1 PRKN PRKRA PRPS1 PRRT2 PRX QARS1 RAB7A RAPSN RBFOX1 RBFOX3 REEP1 ROGDI RTN2 RXYLT1 RYR1 SACS SBF2 SCARB2 SCN10A SCN1A SCN1B SCN2A SCN3A SCN4A SCN5A SCN8A SCN9A SELENON SGCA SGCB SGCD SGCE SGCG SH3TC2 SLC16A2 SLC25A12 SLC25A22 SLC2A1 SLC33A1 SLC35A2 SLC6A3 SLC6A8 SLC9A6 SPART SPAST SPG11 SPG21 SPG7 SPR SPTAN1 SRPX2 ST3GAL3 ST3GAL5 STAC3 STXBP1 SYN1 SYNE1 SYNGAP1 SZT2 TBC1D24 TCAP TCF4 TECPR2 TH THAP1 TIA1 TMEM43 TNNT1 TNPO3 TOR1A TOR1AIP1 TPM2 TPM3 TPP1 TRAPPC11 TRIM32 TRPV4 TSC1 TSC2 TTN TUBB4A UBE3A VAMP1 VCP VPS37A WASHC5 WWOX YARS1 ZEB2 ZFYVE26 ZFYVE27

Column: HUMU-2026-9635551-s001.xlsx-Table_S4-Unnamed_8
Genes (1650): A2M A4GALT AAAS AAGAB ABAT ABCA12 ABCA7 ABCB1 ABCB11 ABCB4 ABCB7 ABCD3 ABCD4 ABL1 ACAT1 ACHE ACOX1 ACOX2 ACSF3 ACSL4 ACSL6 ACTC1 ACTN2 ACTN3 ACTN4 ACVR1B ACVR2B ACY1 ADAM10 ADAMTS13 ADAMTS2 ADAT3 ADCY1 ADCY10 ADCY5 ADCY6 ADD1 ADD3 ADGRE2 ADGRG1 ADGRG2 ADGRG6 ADH1B ADH1C ADIPOQ ADK ADNP ADRA2B ADRA2C ADRB2 ADRB3 ADSS1 AFF2 AFF4 AFG2A AFG3L2 AGRP AGT AGTR1 AGXT AGXT2 AHCY AHDC1 AIMP1 AKAP10 AKAP9 AKR1C2 AKR1C4 AKR1D1 AKT1 AKT3 ALDH18A1 ALDH2 ALDH3A2 ALDH5A1 ALDOB ALG10 ALOX12B ALOX5 ALOX5AP ALOXE3 ALX1 AMH AMHR2 AMMECR1 AMPD2 AMT ANGPTL4 ANK2 ANK3 ANKK1 ANKLE2 ANKS6 ANLN ANO10 ANXA5 AP1S1 AP1S2 AP1S3 AP3B2 AP3D1 APC2 APCDD1 APOA2 APRT APTX AQP2 AQP5 AQP7 ARCN1 ARFGEF2 ARHGAP26 ARHGDIA ARHGEF10 ARHGEF2 ARHGEF6 ARID1A ARID1B ARL6IP1 ARSA ARV1 ASCC1 ASCL1 ASIP ASNS ASPA ASPM ASPN ASPNAT ASPSCR1 ASXL3 ATAD3A ATCAY ATG16L1 ATIC ATL3 ATN1 ATP2A2 ATP2B2 ATP2B3 ATP2C1 ATP5F1E ATP6V0A4 ATP6V1A ATP6V1B1 ATP6V1B2 ATP6V1E1 ATP7B ATP8A2 ATP8B1 ATPAF2 ATR ATXN1 ATXN10 ATXN2 ATXN3 ATXN7 AURKA AURKC AUTS2 AVP AVPR2 AXIN1 B3GLCT BAAT BANF1 BAP1 BAX BCAP31 BCKDK BCL11A BCL11B BCL2 BCL7A BCO1 BCR BDNF BEAN1 BHLHE41 BICC1 BLOC1S3 BLOC1S6 BLVRA BMP15 BMS1 BOLA3 BPGM BRAF BRAT1 BRF1 BRPF1 BRWD3 BSG BSND BTD BTNL2 C12orf57 C1GALT1C1 C1R C9orf72 CA8 CABP2 CACNA1A CACNA1B CACNA1C CACNA1D CACNA1G CACNA1H CACNB2 CACNG2 CAD CALCR CALM1 CALR3 CAMTA1 CAPN1 CARTPT CASP14 CASQ2 CATSPER1 CBL CBLIF CBX2 CC2D1A CCDC174 CCDC22 CCDC50 CCDC88A CCDC88C CCL11 CCL2 CCL3L3 CCL5 CCND2 CCNQ CCR2 CD164 CD207 CD244 CD2AP CD320 CD4 CD46 CDC14A CDC42 CDC6 CDCA7 CDH15 CDK13 CDK5 CDK5RAP2 CDK6 CDON CDSN CEACAM16 CEBPA CENPE CENPF CEP135 CEP152 CEP19 CEP63 CEP78 CEP83 CERS3 CERT1 CES1 CFAP298 CFAP53 CFC1 CFTR CHAMP1 CHCHD2 CHD4 CHD8 CHI3L1 CHIC2 CHMP1A CHRM3 CHRNA3 CHRNA5 CHST8 CHUK CILP CIT CITED2 CKAP2L CLCF1 CLCN2 CLCNKA CLCNKB CLDN1 CLDN14 CLDN16 CLIC2 CLIC5 CLIP3 CLMP CLP1 CLPP CNBP CNNM2 CNTN2 CNTNAP1 COASY COCH COG2 COL13A1 COL25A1 COL27A1 COL3A1 COL4A2 COL4A3 COL4A4 COL4A5 COL4A6 COL5A2 COL7A1 COLEC10 COMT COPA COQ2 COQ4 COQ6 COQ7 COQ8A COQ8B COQ9 COX4I2 COX6A1 COX8A CPA6 CPAP CPLANE1 CPN1 CPT1C CRADD CRB2 CRBN CREB1 CRELD1 CRIPT CRIPTO CRLF1 CRTC1 CRY1 CRYM CSF1R CSNK1D CSNK2A1 CSRP3 CSTA CTCF CTH CTHRC1 CTNNA3 CTRC CUL3 CUL4B CWF19L1 CXCL12 CXCR1 CYC1 CYLD CYP26B1 CYP26C1 CYP2A6 CYP2B6 CYP2C19 CYP2C8 CYP2C9 CYP2D6 CYP3A5 CYP4F22 DACT1 DARS1 DARS2 DAZL DCAF17 DCAF8 DCC DCDC2 DCHS1 DCPS DCTN1 DCX DCXR DDB2 DDC DDX11 DDX3X DDX41 DDX59 DEAF1 DENND5A DGAT1 DGKE DHH DHTKD1 DIABLO DIAPH1 DIAPH2 DIAPH3 DIP2B DISC1 DLC1 DLG3 DLX4 DMPK DMXL2 DNAAF5 DNAAF6 DNAJB13 DNAJC12 DNAJC21 DNAJC3 DNAJC6 DNAL4 DNASE1 DNASE1L3 DNM1 DNMT1 DOCK7 DPH1 DPP6 DPY19L2 DPYD DPYS DRC1 DRC4 DRD3 DRD4 DRD5 DSC2 DSC3 DSG2 DSG4 DSP DSPP DST DSTYK DTNA DTNBP1 DYRK1A DYRK1B EBF3 ECE1 ECM1 EDA EDAR EDARADD EDC3 EDN1 EDNRA EEF1A2 EEF2 EFEMP2 EGF EHBP1 EHHADH EHMT1 EIF2B1 EIF2B2 EIF2B3 EIF2B4 EIF2B5 EIF2S3 EIF4A3 EIF4E EIF4G1 ELMO2 ELMOD3 ELOVL5 ELP1 ELP2 EMG1 EML1 EMP2 EMX2 ENTPD1 EP300 EPB41L1 EPHB2 EPHB4 EPHX1 EPHX2 EPS8 EPX ERAL1 ERBB2 ERBB4 ERCC8 ERLIN1 ERMAP ERMARD ESPN ESRRB ETFA ETFB ETFDH ETHE1 EWSR1 EXOSC3 EXOSC8 EXPH5 EYA1 EYA4 FAAH FAN1 FAR1 FBXL4 FBXO31 FBXO38 FBXO7 FCGR1A FCGR2A FCGR2B FCGR3B FDPS FERMT1 FFAR4 FGD1 FGF12 FGF14 FGF20 FGF3 FGF9 FGFR4 FIBP FIGLA FKBP14 FKBP5 FLAD1 FLG FLI1 FLT3 FLVCR2 FMN2 FMR1 FN1 FOXD3 FOXI1 FOXO1 FOXP1 FOXP2 FRMD4A FRMPD4 FRRS1L FRZB FSBP FSHR FTCD FTH1 FTO FTSJ1 FUT2 FUT3 FUT6 FUZ FXN FXYD2 FYB1 FZD6 GABBR2 GABRA2 GABRB1 GABRD GAD1 GAL GALE GALNT12 GAN GANAB GATA4 GATAD1 GATAD2B GBA1 GCDH GCKR GCLM GCSH GDI1 GDNF GFAP GHRL GIGYF2 GIPC3 GJA5 GJB3 GJB4 GLDC GLDN GLI2 GLIS2 GLIS3 GLMN GLRA1 GLRB GLUD2 GLYCTK GMNN GMPPA GNAI2 GNAI3 GNAQ GNB1 GNB5 GOT1 GPD1L GPR88 GPSM2 GPT2 GREM2 GRHL3 GRHPR GRIA3 GRID2 GRIK2 GRIN2D GRM1 GRXCR1 GRXCR2 GSDME GTF2E2 GTF2H5 GUCY2C GUF1 GYPA GYPB H1-4 HACE1 HARS2 HAVCR1 HBD HBG1 HCFC1 HCN4 HCRT HDAC6 HDC HECW2 HELLS HEPACAM HERC1 HERC2 HFM1 HGF HIKESHI HINT1 HIVEP2 HLA-A HLA-B HLA-C HLA-DPB1 HLA-DQA1 HLA-DQB1 HLA-DRB1 HLCS HMGCR HMMR HNMT HNRNPH2 HNRNPK HOGA1 HOMER2 HOXA1 HOXA2 HOXC13 HOXD10 HPD HPS1 HPS3 HPS4 HPS5 HPS6 HPSE2 HR HSD17B10 HSD17B4 HSD3B7 HSPB3 HTR1A HTR2A HTRA2 HTT HUWE1 IARS1 IBA57 ICAM1 ICAM4 IER3IP1 IFITM3 IFNAR2 IFNL3 IGBP1 IGF2R IKBKG IL13 IL1B IL1RAPL1 IL23R IL31RA IL4R ILDR1 IMPA1 IMPDH2 INF2 ING1 INPP5K INSL3 IQSEC2 IRAK3 IRF1 IRF3 IRF4 IRF5 IRF6 IRGM IRX5 ISCA2 ITGA3 ITGA6 ITGA8 ITGAM ITGB4 ITIH4 ITPKC ITPR1 ITPR2 IVD JPH1 JPH2 JPH3 JUP KALRN KANK1 KANK2 KARS1 KATNB1 KCNA1 KCNA2 KCNA5 KCNB1 KCNC1 KCNC3 KCND3 KCNE1 KCNE2 KCNE3 KCNH1 KCNJ1 KCNJ18 KCNJ2 KCNJ6 KCNK18 KCNK3 KCNK9 KCNMA1 KCNQ4 KCTD1 KDF1 KDM1A KDM6A KDR KDSR KEL KHDC3L KIAA0753 KIF1A KIF1B KIF1C KIF2A KIF4A KIF5C KIFBP KIR3DL1 KIRREL3 KITLG KL KLC2 KLF6 KLHDC8B KLHL10 KLHL15 KLHL24 KLHL3 KLK1 KLLN KMT2A KMT2B KNL1 KPTN KREMEN1 KRT1 KRT10 KRT13 KRT14 KRT16 KRT17 KRT18 KRT2 KRT25 KRT4 KRT5 KRT6A KRT6B KRT6C KRT71 KRT74 KRT75 KRT8 KRT81 KRT83 KRT85 KRT86 KRT9 KY LAMA4 LAMB1 LAMC2 LARP7 LARS1 LARS2 LAS1L LAT LCT LDLR LEF1 LEFTY2 LFNG LGALS2 LGI4 LGR4 LHCGR LHFPL5 LIG1 LINS1 LIPE LIPH LIPI LIPN LMAN2L LMBRD1 LMNB1 LMNB2 LORICRIN LPA LPAR6 LPIN1 LPL LPP LRIG2 LRP1 LRP8 LRPPRC LRRC51 LRRK2 LTA LTBP4 LYRM7 LYZ LZTR1 LZTS1 MAD1L1 MAG MAGED2 MAGEL2 MAML2 MAMLD1 MAN1B1 MANBA MAOA MAP2K1 MAP2K2 MAP3K1 MAP3K20 MAP3K8 MAPKBP1 MAPRE2 MAPT MARS1 MARVELD2 MAX MBL2 MBOAT7 MBTPS2 MC3R MC4R MCC MCEE MCM2 MCM5 MCM6 MCM8 MCM9 MCPH1 MDH2 MDM2 MECR MED12 MED17 MED23 MEIS2 METTL23 MFF MFSD2A MGME1 MIB1 MID1 MID2 MIF MIPEP MKRN3 MLC1 MLLT10 MLYCD MMAA MMAB MMADHC MME MMP1 MMP14 MMP21 MMP3 MMP9 MMUT MN1 MOCOS MOG MORC2 MPDZ MPIG6B MPLKIP MRAP2 MRTFA MS4A2 MSH5 MSMB MSN MSR1 MSRB3 MST1R MSX1 MTAP MTHFD1 MTMR14 MTPAP MTR MTRR MUC1 MUC5B MUC7 MVD MXI1 MYB MYBPC3 MYC MYH14 MYL2 MYL3 MYL4 MYLK2 MYO15A MYO18B MYO1E MYO3A MYO5B MYO6 MYO9B MYOZ2 MYT1L NACC1 NADK2 NAGA NALCN NANOS1 NAT2 NAXE NCR3 NCSTN NDE1 NDN NDST1 NDUFA13 NDUFB11 NDUFS2 NECAP1 NECTIN1 NECTIN4 NEFH NEK8 NEK9 NEUROG3 NEXMIF NEXN NF2 NFIA NFKBIL1 NFU1 NGF NHERF1 NIPAL4 NKX6-2 NLGN3 NLGN4X NLRP7 NME1 NOBOX NODAL NOL3 NONO NOP56 NOS2 NOS3 NOTCH3 NPC1L1 NPHS1 NPHS2 NPM1 NPPA NPRL2 NPRL3 NPSR1 NQO1 NR0B2 NR1H4 NR2F2 NR4A3 NR5A1 NSD3 NSMCE2 NSMCE3 NSUN2 NT5C2 NT5E NTRK1 NTRK2 NUDT15 NUMA1 NUP107 NUP155 NUP205 NUP214 NUP62 NUP93 NUS1 OAS1 OCLN ODAD3 ODAD4 ODC1 OGG1 OGT OLR1 OPCML OPHN1 OPLAH OPN1LW OPN1MW OPN1SW OR2J3 OSBPL2 OSMR OTOA OTOF OTOG OTOGL OTUD6B OTULIN P2RX2 PACS1 PADI3 PADI4 PADI6 PAFAH1B1 PAH PAK3 PALLD PAM16 PARK7 PAX1 PAX7 PAX9 PC PCARE PCCA PCCB PCK2 PCLO PCNA PDCD1 PDE10A PDGFB PDGFRL PDLIM4 PDSS1 PDSS2 PDYN PER2 PER3 PGAP1 PGAP2 PGAP3 PHB1 PHC1 PHF11 PHF6 PHF8 PI4KA PICALM PIGG PIGM PIGN PIGO PIGW PIGY PIK3CA PIK3R2 PIK3R5 PINK1 PJVK PKD1 PKD1L1 PKD2 PKHD1 PKP1 PKP2 PLA2G2A PLA2G4A PLA2G6 PLAA PLAG1 PLCB4 PLCD1 PLCE1 PLCZ1 PLD1 PLEKHG2 PLEKHM1 PLN PLOD1 PLOD3 PLPBP PLTP PML PMPCA PMVK PNPLA1 PNPLA8 POF1B POFUT1 POGZ POLA1 POLR3B POMP PON2 PORCN POU3F4 POU4F3 PPA2 PPARA PPARGC1B PPM1D PPP1CB PPP1R15B PPP1R17 PPP2R1A PPP2R1B PPP2R2B PPP2R5D PQBP1 PRCC PRDM12 PRDM16 PRDM8 PRG4 PRKACA PRKCA PRKCG PRKCH PRKCSH PRKD1 PRLR PRNP PRPH PRRX1 PRSS1 PRSS12 PRSS2 PRUNE1 PSEN1 PSEN2 PSENEN PSMA6 PSMC3IP PSMD12 PTCHD1 PTF1A PTGDR PTGER2 PTGIS PTPN12 PTPN14 PTPN22 PTPRF PTPRJ PTPRO PTPRQ PTRH2 PURA PUS3 PYCR2 PYROXD1 RAB33B RAB39B RAD21 RAF1 RAI1 RANBP2 RAP1GDS1 RARS1 RARS2 RB1CC1 RBBP8 RBM10 RBM20 RBM28 RBMX RDX REEP2 RELN REN RERE RETREG1 RFX6 RHCE RHD RIGI RIN2 RIPK4 RIPOR2 RIPPLY2 RIT1 RLIM RNASEL RNASET2 RNF113A RNF125 RNF135 RNF139 RNF170 RNF212 RNF216 RNF43 RNF6 ROBO2 ROBO3 RPL10 RPL21 RPS14 RPS23 RPS6KA3 RRAS2 RSPH3 RSPO1 RSPO4 RSPRY1 RTN4R RTTN RUBCN RYR2 S1PR2 SAMD9 SAMD9L SAR1B SARS2 SASS6 SATB2 SBF1 SCARB1 SCGB3A2 SCN11A SCN2B SCN3B SCN4B SCP2 SCYL1 SDC3 SDHAF2 SEC61A1 SEC63 SELP SEPSECS SEPTIN12 SEPTIN9 SERPINA3 SERPINB6 SERPINB7 SERPINB8 SERPINI1 SETBP1 SETD5 SF3B1 SFTPA1 SFTPA2 SGO1 SHANK2 SHANK3 SHOC2 SHPK SHROOM4 SIAE SIK1 SIL1 SIM1 SIN3A SIX1 SIX5 SKIC2 SKIC3 SLC10A2 SLC11A1 SLC12A1 SLC12A3 SLC12A5 SLC12A6 SLC14A1 SLC17A3 SLC17A8 SLC17A9 SLC18A3 SLC19A3 SLC1A2 SLC1A3 SLC1A4 SLC20A2 SLC22A12 SLC22A4 SLC25A20 SLC25A32 SLC26A1 SLC26A3 SLC26A4 SLC26A5 SLC26A8 SLC27A4 SLC2A9 SLC30A10 SLC34A2 SLC35A3 SLC36A2 SLC39A14 SLC39A4 SLC39A8 SLC3A1 SLC45A1 SLC4A4 SLC52A2 SLC52A3 SLC5A1 SLC5A2 SLC67A1 SLC6A1 SLC6A14 SLC6A17 SLC6A2 SLC6A20 SLC6A4 SLC6A5 SLC6A9 SLC7A9 SLC9A1 SLC9A3 SLC9A9 SLCO1B1 SLCO1B3 SLITRK1 SLITRK6 SLURP1 SMAD7 SMAD9 SMARCA2 SMARCAD1 SMARCD2 SMARCE1 SMG9 SMN1 SMN2 SMOC2 SMPX SMS SNAP29 SNCA SNCB SNIP1 SNRPE SNRPN SNTA1 SNX14 SOBP SOD3 SON SORT1 SOS1 SOS2 SOX11 SOX17 SOX18 SOX5 SPATA16 SPINK1 SPRED1 SPRTN SPRY2 SPTBN2 SPTBN4 SPTLC1 SPTLC2 SQSTM1 SRCAP SRY SSTR5 SSX1 SSX2 ST14 STAG3 STAMBP STAT4 STIL STN1 STRADA STRC STS STUB1 STX1B SUGCT SUMO1 SUN5 SUOX SYCE1 SYCP3 SYN2 SYNE4 SYNJ1 SYP SYT14 TAB2 TAF1 TAF13 TAF2 TAF4B TAF6 TAL1 TAL2 TANGO2 TAS2R16 TAS2R38 TBC1D20 TBCD TBCK TBL1XR1 TBP TBX18 TBX20 TBX21 TBX22 TBXT TCHH TDP1 TDP2 TECR TECRL TECTA TELO2 TENM4 TET2 TEX11 TFAM TFE3 TFG TFRC TGDS TGIF1 TGM1 TGM3 TGM5 TGM6 THBS2 THOC2 THOC6 TICAM1 TIMMDC1 TJP2 TKT TLE6 TLL1 TLR1 TLR2 TLR5 TM4SF20 TMC1 TMEM126B TMEM127 TMEM240 TMEM260 TMEM70 TMIE TMLHE TMPRSS15 TMPRSS3 TMTC3 TNC TNF TNFRSF10B TNFSF4 TNIK TNNC1 TNNI3 TNNI3K TNNT2 TNXB TOE1 TOP1 TOP2A TPCN2 TPM1 TPMT TPRN TRAF3 TRAIP TRAPPC9 TRDN TRHR TRIM2 TRIO TRIOBP TRMT10A TRMT5 TRMU TRPA1 TRPC3 TRPC6 TRPM4 TRPM6 TRPM7 TRPV3 TSEN15 TSEN2 TSEN34 TSEN54 TSG101 TSHZ1 TSPAN7 TSPEAR TSPYL1 TTBK2 TTC19 TTI2 TUBA1A TUBA4A TUBA8 TUBB2A TUBB2B TUBB8 TUBG1 TWNK TYMP UBA5 UBE2A UBR1 UCP1 UCP2 UCP3 UFSP2 UGT2B17 UMOD UNC80 UPB1 UPF3B UQCC3 UQCRB UQCRC2 UQCRQ USF1 USP18 USP27X USP9Y UVSSA VAC14 VANGL1 VANGL2 VCL VIPAS39 VLDLR VMA12 VMA22 VNN1 VPS11 VPS13A VPS13C VPS33A VPS33B VPS35 VPS53 VRK1 VWA3B WAC WASHC4 WDFY3 WDR45 WDR62 WDR73 WDR81 WNK1 WNK4 WNT10A WNT3 WNT4 WWC1 XBP1 XDH XK XPNPEP2 XPNPEP3 XPR1 YARS2 YY1AP1 ZBTB16 ZBTB18 ZBTB20 ZBTB42 ZC3H14 ZC4H2 ZDHHC15 ZDHHC9 ZFHX3 ZFPM2 ZIC2 ZIC3 ZMYND11 ZMYND15 ZNF141 ZNF148 ZNF335 ZNF365 ZNF687 ZNF711 ZNF750 ZNHIT3 ZP1

Column: HUMU-2026-9635551-s001.xlsx-Table_S5-Supplementary_Table_5_Primers_used_for_RT-PCR_Sanger_sequencing
Genes (10): C1QBP CLN6 ERCC8 FANCA GALC GATAD2B GLUL HGSNAT KAT6A NAA15
